Gene lists read by software from the paper's tables and supplementary files (Rummagene). Names were converted to human gene symbols, whatever the organism studied; row order is not kept.

Genes (9): CCR2, CD14, CD163, CD36, CD40, CD86, FCGR1A, FCGR3B, SELL
Column: v1.xml-Table_1-Marker

Paper: PMC5828170
